Paper: PMC2806276
Source: Rummagene, which extracts columns of genes from supplementary tables. Genes are given as human symbols even where the study used another organism, and not in the table's order.

Column: JCB_200909183.nxml--Protein
Caption: All eight known subunits of the human BBSome (BBS1/2/4/5/7/8/9) are conserved in C. reinhardtii (**Table I**)  C. reinhardtii homologues of BBSome proteinsBBS1BBS2BBS4BBS5BBS7BBS8BBS9BBIP10
Genes (8): BBIP1, BBS1, BBS2, BBS4, BBS5, BBS7, BBS9, TTC8
